Gene lists read by software from the paper's tables and supplementary files (Rummagene). Names were converted to human gene symbols, whatever the organism studied; row order is not kept.

Genes (10): RASSF8, IGFBP7, WNT2B, VLDLR, EMX2, NR2F1, ZFHX4, PDK4, HOXC4, HOXD1
Column: medi-100-e27535.nxml--Target
Caption: more targeted genes of eRNA EMX2OS. The screened criteria were set as R > 0.**4**  The results of co-expression analysis demonstrating the top 10 targeted genes of EMX2OSEMX2SLITRK2ST6GAL2RGS22RNF165CYP1B1-AS1SCN2BLINC01638CDO1LRRC4C

Genes (8): RGS22, SCN2B, SLITRK2, LRRC4C, EMX2, ARK2C, CDO1, ST6GAL2
Column: medi-100-e27535.nxml--gene

Paper: PMC8519253
